Gene lists read by software from the paper's tables and supplementary files (Rummagene). Names were converted to human gene symbols, whatever the organism studied; row order is not kept.

Genes (27): CEP55, BRAF, CFAP45, PRPF31, STIL, INTU, TACC3, HDAC2, USP8, CEP131, ODF2L, CEP164, PIBF1, PRPF8, MLH1, MSH6, UBR5, TTLL3, MSH2, PMS2, IFT88, ADCY3, NEK2, AURKA, GPR161, KIF3A, CROCC
Column: CAM4-13-e6996-s001.docx-0-Gene

Genes (17): GPR161, STIL, USP8, CROCC, CEP131, PMS2, ODF2L, TACC3, MSH2, KIF3A, CFAP45, ODF2, UBR5, ADCY3, MLH1, PRPF31, TTLL3
Column: CAM4-13-e6996-s001.docx-1-Gene

Genes (16): PMS2, CEP131, CFAP45, ADCY3, TTLL3, UBR5, MSH2, TACC3, KIF3A, ODF2L, ODF2, MLH1, USP8, CROCC, STIL, GPR161
Column: CAM4-13-e6996-s001.docx-4-Gene

Paper: PMC10854446
